Paper: PMC3742716
Gene lists read by software from the paper's tables and supplementary files (Rummagene). Names were converted to human gene symbols, whatever the organism studied; row order is not kept.

Column: pone.0072609.nxml--Unnamed_0
Caption: be differentially expressed between patients with GOF and NE-GOF mutations (parametric p-value < 0.05) (**Table 2**)  Differentially expressed proteins in mutant p53 protein with gain-of-functionCTN1CTNNB1BECN1YWHAEDVL3TP53RPS6KB1GAB2PTGS2BAK1
Genes (9): BAK1, BECN1, CTNNB1, DVL3, GAB2, PTGS2, RPS6KB1, TP53, YWHAE
